Paper: PMC12866851
Source: Rummagene, which extracts columns of genes from supplementary tables. Genes are given as human symbols even where the study used another organism, and not in the table's order.

Column: ADVS-13-e10801-s001.docx-0-candidate_proteins_1
Genes (12): GLB1, SLC19A2, FADS2, ARL5B, DUSP9, GCDH, PEBP1, PUM2, ACSL5, IGFBP1, FKBP1A, FTO

Column: ADVS-13-e10801-s001.docx-1-Table_S2_1_E3_ubiquitin_ligases_recovered_in_anti-ACSL5_immunoprecipitates_1
Genes (17): RANBP2, RNF20, ZNF598, USP7, SUMO2, TRIM32, TRIM4, ZNF451, CBLC, USP43, NDUFS1, MIB1, HECTD3, NSMCE2, TRIM21, VCPIP1, WWP2
